Paper: PMC12135389
Source: Rummagene, which extracts columns of genes from supplementary tables. Genes are given as human symbols even where the study used another organism, and not in the table's order.

Column: main.nxml-Table_2-Protein
Genes (24): ARIH1, RNF185, SPSB3, SENP7, PCBP1, G3BP1, PCBP2, ZDHHC18, TRIM56, TRAF6, TTLL6, NONO, OTUD3, ZCCHC3, USP29, MARCHF8, PQBP1, OASL, TRIM14, TTLL4, LAMTOR1, H2AX, PRMT5, MAP1LC3A
